Paper: PMC6662468
Source: Rummagene, which extracts columns of genes from supplementary tables. Genes are given as human symbols even where the study used another organism, and not in the table's order.

Column: 2957821.f1.docx-0-MT_family; 2957821.f1.docx-1-MT_family; 2957821.f1.docx-2-MT_family
Caption: Supplementary Figure 1: the correlation between the expression of MTs and tumor stages in GC patients (GEPIA). Supplementary Figure 2: the prognostic values with no significance of mRNA level of MTs in all GC patients (SurvExpress, Kaplan-Meier plotter). Supplementary Tables 1–3: the prognostic values of MT isoforms in GC patients with different differentiation, HER2 status, and treatment (Kaplan-Meier plotter)  Click here for additional data file
Genes (9): MT1E, MT1F, MT1G, MT1H, MT1M, MT1X, MT2A, MT3, MT4

Column: BMRI2019-2957821.nxml--MT_family_members
Caption: HER2 status, and treatment were significant parameters affecting the survival time of GC patients (**Table 3**)  The prognostic values of MT isoforms in GC patients with different clinical stage (Kaplan-Meier plotter)casesMT1EIIIIIIVMT1FMT1GMT1HMT1MMT1XMT2AMT3MT4
Genes (11): MT1A, MT1B, MT1E, MT1F, MT1G, MT1H, MT1M, MT1X, MT2A, MT3, MT4

Column: BMRI2019-2957821.nxml--MT_family
Genes (10): MT1E, MT1F, MT1G, MT1H, MT1M, MT1X, MT2A, MT3, MT4, ST6GALNAC4
